Paper: PMC6409688
Gene lists read by software from the paper's tables and supplementary files (Rummagene). Names were converted to human gene symbols, whatever the organism studied; row order is not kept.

Column: medicina-55-00042.nxml--Gene
Caption: like AT-rich interaction domain 1A (ARID1A), protein poly-bromo1 (PBRM1), and BRCA1-associated protein 1 (BAP1) (**Table 1**)  Incidence of mutations in targetable pathways in CCAs included into the COSMIC database. iCCA, intrahepatic cholangiocarcinoma; eCCA, extrahepatic CCAEGFRVEGFKRASNRASBRAFFGFR2METROS1PIK3CAPTENIDH1IDH2JAK1/2, STAT3ARID1APBRM1BAP1
Genes (15): PTEN, NRAS, VEGFA, KRAS, ROS1, PIK3CA, BAP1, IDH1, ARID1A, IDH2, EGFR, MET, PBRM1, BRAF, FGFR2
